Source: Rummagene, which extracts columns of genes from supplementary tables. Genes are given as human symbols even where the study used another organism, and not in the table's order.

Genes (23): CCL2 CCL27 CCL5 CCL7 CXCL10 CXCL9 HGF IL10 IL13 IL17A IL18 IL1RN IL2 IL3 IL4 IL6 IL7 IL9 KITLG LIF MIF TNF TNFSF10
Column: fcimb-15-1731603.nxml-Table_3-Cytokine

Paper: PMC12757427
